Paper: PMC5348429
Gene lists read by software from the paper's tables and supplementary files (Rummagene). Names were converted to human gene symbols, whatever the organism studied; row order is not kept.

Column: oncotarget-07-81778.nxml--Unnamed_0
Caption: Representative results of immunohistochemistry for tumor infiltrating immune cells are shown in Figure **1**  The median, IQR, and cut-off values of the tumor-infiltrating immune cellsCD3CD4CD8FOXP3CD68CD163
Genes (5): CD68 CD8A FOXP3 CD4 CD163
